Paper: PMC12421698
Source: Rummagene, which extracts columns of genes from supplementary tables. Genes are given as human symbols even where the study used another organism, and not in the table's order.

Column: NIHMS2109286-supplement-Supplementary_Material.pdf-1-Reciprocal_BLASTX_vs_human
Genes (7): TRPM6 TRPM4 TRPM3 TRPM2 TRPM5 TRPM8 TRPM1
